Paper: PMC6169836 (part 2 of 2)
Gene lists read by software from the paper's tables and supplementary files (Rummagene). Names were converted to human gene symbols, whatever the organism studied; row order is not kept.

Column: supp_gad.313007.118_Supplementary_tableS6.xlsx-Table_b-Unnamed_19
Caption: Supplemental Material
Genes (17): CXCL12 ALX1 NFATC4 COL11A1 EDNRA GATA3 PDGFB NBL1 LRRK1 KIF5C NECTIN1 CEBPA PAQR8 ATCAY CNP SMAD3 APBB1

Column: supp_gad.313007.118_Supplementary_tableS6.xlsx-Table_b-Unnamed_20
Caption: Supplemental Material
Genes (14): SMAD3 PDGFB RALA ZMIZ1 ALX1 CEBPA EDNRA CYP26B1 GATA3 KLF4 COL11A1 ID3 PLPP3 GLI1

Column: supp_gad.313007.118_Supplementary_tableS6.xlsx-Table_b-Unnamed_21
Caption: Supplemental Material
Genes (18): NUAK1 PDGFB LEMD2 FGF7 CXCL12 NLRX1 APOL3 EDNRA MAPKAPK2 GATA3 TMEM127 CX3CL1 IRS1 LRRK1 KLF4 PLEKHG2 MDFIC HMOX1

Column: supp_gad.313007.118_Supplementary_tableS6.xlsx-Table_b-Unnamed_22
Caption: Supplemental Material
Genes (11): SMAD7 NFATC4 COL11A1 PDGFB EDNRA ZMIZ1 LEMD2 SMAD3 POU6F1 GATA3 ID3

Column: supp_gad.313007.118_Supplementary_tableS6.xlsx-Table_b-Unnamed_23
Caption: Supplemental Material
Genes (17): FAM131B CX3CL1 CXCL12 MDFIC KLF4 NUAK1 GATA3 EDNRA NLRX1 SMAD3 APBB1 PDGFB DUOXA1 MAPKAPK2 MAP1A PLPP3 FGF7

Column: supp_gad.313007.118_Supplementary_tableS6.xlsx-Table_b-Unnamed_24
Caption: Supplemental Material
Genes (17): SMAD7 CYP26B1 DUOXA1 NBL1 APBB1 GATA3 CEBPA KLF4 SMAD3 NFATC4 TRPM4 GLI1 CX3CL1 ALX1 PDGFB ID3 CXCL12

Column: supp_gad.313007.118_Supplementary_tableS6.xlsx-Table_b-Unnamed_25
Caption: Supplemental Material
Genes (18): APBB1 FGF7 PLPP3 CEBPA NR4A1 ALX1 NFATC4 FOSB GATA3 SMAD7 GLI1 MDFIC ZMIZ1 SEC14L2 SMAD3 PDGFB KLF4 CYP26B1

Column: supp_gad.313007.118_Supplementary_tableS6.xlsx-Table_b-Unnamed_26
Caption: Supplemental Material
Genes (8): PDGFB ID3 NFATC4 CYP26B1 KLF4 IRS1 SEC14L2 LTBP2

Column: supp_gad.313007.118_Supplementary_tableS6.xlsx-Table_b-Unnamed_27
Caption: Supplemental Material
Genes (16): GLI1 NBL1 SMAD7 TMEM127 CX3CL1 HMOX1 LEMD2 NFATC4 CYP26B1 SMAD3 IRS1 NLRX1 CXCL12 PDGFB KLF4 GATA3

Column: supp_gad.313007.118_Supplementary_tableS6.xlsx-Table_b-Unnamed_28
Caption: Supplemental Material
Genes (18): KLF4 SMAD3 ALX1 ZMIZ1 ID3 GLI1 HMOX1 FOSB NR4A1 NFATC4 USP2 NBL1 APBB1 GATA3 CEBPA SMAD7 PDGFB TSC22D3

Column: supp_gad.313007.118_Supplementary_tableS6.xlsx-Table_b-Unnamed_29
Caption: Supplemental Material
Genes (16): KLF4 DUOX1 IRS1 CNP HMOX1 GATA3 FOSB CYP26B1 ID3 NR4A1 PDGFB MAPKAPK2 SLC2A8 HCN2 CXCL12 EDNRA

Column: supp_gad.313007.118_Supplementary_tableS6.xlsx-Table_b-Unnamed_30
Caption: Supplemental Material
Genes (14): KLF4 CXCL12 EDNRA CDC42EP3 GATA3 HMOX1 SMAD7 GLI1 ALX1 CDC42EP2 CX3CL1 SMAD3 FGF7 NFATC4

Column: supp_gad.313007.118_Supplementary_tableS6.xlsx-Table_b-Unnamed_31
Caption: Supplemental Material
Genes (13): NR4A1 PDGFB KLF4 CROT SLC2A8 HMOX1 FOSB EDNRA HCN2 IRS1 DUOX1 CXCL12 SMAD3

Column: supp_gad.313007.118_Supplementary_tableS6.xlsx-Table_b-Unnamed_32
Caption: Supplemental Material
Genes (16): ALX1 NFATC4 MXD3 HMOX1 SMAD3 SMAD7 KLF4 TSC22D3 CEBPA FOSB ID3 MDFIC USP2 GATA3 PDGFB TSHZ3

Column: supp_gad.313007.118_Supplementary_tableS6.xlsx-Table_b-Unnamed_33
Caption: Supplemental Material
Genes (13): KLF4 CEBPA EDNRA SMAD3 GATA3 PAQR8 FOSB PDGFB NR4A1 ID3 HMOX1 HCN2 DUOX1

Column: supp_gad.313007.118_Supplementary_tableS6.xlsx-Table_b-Unnamed_34
Caption: Supplemental Material
Genes (13): GATA3 EDNRA NLRX1 CX3CL1 CXCL12 NBL1 FAM131B SMAD3 MAP1A FGF7 KLF4 DUOXA1 PDGFB

Column: supp_gad.313007.118_Supplementary_tableS6.xlsx-Table_b-Unnamed_35
Caption: Supplemental Material
Genes (10): TRPM4 CXCL12 KIF5C CX3CL1 RALA NR4A1 FGF7 GATA3 PDGFB NECTIN1

Column: supp_gad.313007.118_Supplementary_tableS6.xlsx-Table_b-Unnamed_36
Caption: Supplemental Material
Genes (16): SMAD7 FGF7 COL11A1 ALX1 SMAD3 PDGFB KLF4 LEMD2 GLI1 NFATC4 NECTIN1 CYP26B1 RALA GATA3 ID3 EDNRA

Column: supp_gad.313007.118_Supplementary_tableS6.xlsx-Table_b-Unnamed_37
Caption: Supplemental Material
Genes (11): HMOX1 NLRX1 PDGFB DNAJB9 MXD3 CROT SPEF1 NR4A1 USP2 GATA3 FOSB

Column: supp_gad.313007.118_Supplementary_tableS6.xlsx-Table_b-Unnamed_38
Caption: Supplemental Material
Genes (13): CYP26B1 GATA3 GLI1 SMAD3 RALA SMAD7 ID3 KLF4 EDNRA NFATC4 ALX1 FGF7 PDGFB

Column: supp_gad.313007.118_Supplementary_tableS6.xlsx-Table_b-Unnamed_39
Caption: Supplemental Material
Genes (13): LEMD2 EDNRA NFATC4 RALA ALX1 KLF4 NECTIN1 COL11A1 GATA3 NR4A1 SMAD3 HMOX1 CX3CL1

Column: supp_gad.313007.118_Supplementary_tableS6.xlsx-Table_b-Unnamed_40
Caption: Supplemental Material
Genes (9): CNP FOSB MYL9 KIF5C NR4A1 COL11A1 TSPAN3 APBB1 CX3CL1

Column: supp_gad.313007.118_Supplementary_tableS6.xlsx-Table_b-Unnamed_41
Caption: Supplemental Material
Genes (9): TSPAN3 IRS1 LTBP2 FOSB NR4A1 CXCL12 KLF4 MYL9 EDNRA

Column: supp_gad.313007.118_Supplementary_tableS6.xlsx-Table_b-Unnamed_42
Caption: Supplemental Material
Genes (13): CX3CL1 GATA3 PDGFB NFATC4 SMAD3 USP2 KLF4 ID3 TSC22D3 HMOX1 TRPM4 SMAD7 NLRX1

Column: supp_gad.313007.118_Supplementary_tableS6.xlsx-Table_b-Unnamed_43
Caption: Supplemental Material
Genes (14): DUOXA1 CX3CL1 DUOX1 TMEM127 CEBPA TSC22D3 GATA3 EDNRA SMAD3 MDFIC LMBR1L NUAK1 TMCC2 SMAD7

Column: supp_gad.313007.118_Supplementary_tableS6.xlsx-Table_b-Unnamed_44
Caption: Supplemental Material
Genes (10): GRIN2D TSHZ3 HSPB6 TRPM4 HMOX1 PDGFB SMAD7 MYL9 KLF4 CX3CL1

Column: supp_gad.313007.118_Supplementary_tableS6.xlsx-Table_b-Unnamed_45
Caption: Supplemental Material
Genes (15): CX3CL1 ATCAY LEMD2 GATA3 KLF4 DUOXA1 APBB1 NFATC4 NBL1 ID3 NECTIN1 KIF5C CNP PLPP3 CXCL12

Column: supp_gad.313007.118_Supplementary_tableS6.xlsx-Table_b-Unnamed_48
Caption: Supplemental Material
Genes (13): SLC2A8 SMAD7 NR4A1 KLF4 GATA3 PAQR8 FGF7 SMAD3 FOSB PDGFB IRS1 LTBP2 HCN2

Column: supp_gad.313007.118_Supplementary_tableS6.xlsx-Table_b-Unnamed_49
Caption: Supplemental Material
Genes (12): FGF7 COL11A1 ALX1 SMAD3 SMAD7 CYP26B1 LEMD2 GATA3 ID3 ZMIZ1 GLI1 NECTIN1

Column: supp_gad.313007.118_Supplementary_tableS6.xlsx-Table_b-Unnamed_50
Caption: Supplemental Material
Genes (10): NFATC4 KLF4 TSC22D3 FOSB MDFIC SMAD3 GATA3 APBB1 CEBPA ID3

Column: supp_gad.313007.118_Supplementary_tableS6.xlsx-Table_b-Unnamed_51
Caption: Supplemental Material
Genes (13): SLC2A8 PDGFB SMAD3 COL11A1 TSC22D3 EDNRA CX3CL1 GATA3 CXCL12 FOSB HMOX1 NFATC4 USP2

Column: supp_gad.313007.118_Supplementary_tableS6.xlsx-Table_b-Unnamed_52
Caption: Supplemental Material
Genes (10): ALX1 COL11A1 EDNRA SMAD3 KLF4 RALA FGF7 NFATC4 GATA3 SMAD7

Column: supp_gad.313007.118_Supplementary_tableS6.xlsx-Table_b-Unnamed_53
Caption: Supplemental Material
Genes (9): FOSB COL11A1 PLPP3 NBL1 MAPKAPK2 TSC22D3 LTBP2 CXCL12 NR4A1

Column: supp_gad.313007.118_Supplementary_tableS6.xlsx-Table_b-Unnamed_54
Caption: Supplemental Material
Genes (8): FGF7 GATA3 EDNRA PDGFB SMAD3 NR4A1 CXCL12 GLI1

Column: supp_gad.313007.118_Supplementary_tableS6.xlsx-Table_b-Unnamed_55
Caption: Supplemental Material
Genes (17): CXCL12 MDFIC APBB1 EDNRA LRRK1 APOL3 SMAD3 MAPKAPK2 NFATC4 TRPM4 HMOX1 PDGFB GLI1 IRS1 CX3CL1 GATA3 PLPP3

Column: supp_gad.313007.118_Supplementary_tableS6.xlsx-Table_b-Unnamed_56
Caption: Supplemental Material
Genes (15): SMAD3 NECTIN1 CDC42EP2 IRS1 SMAD7 PLPP3 GATA3 CXCL12 KIF5C FGF7 PDGFB CX3CL1 CROT RALA NFATC4

Column: supp_gad.313007.118_Supplementary_tableS6.xlsx-Table_b-Unnamed_57
Caption: Supplemental Material
Genes (9): PDGFB DUOXA1 CX3CL1 KLF4 PLPP3 NLRX1 GATA3 EDNRA SMAD3

Column: supp_gad.313007.118_Supplementary_tableS6.xlsx-Table_b-Unnamed_58
Caption: Supplemental Material
Genes (10): SMAD7 GLI1 GATA3 ALX1 NFATC4 EDNRA FGF7 RALA SMAD3 CEBPA

Column: supp_gad.313007.118_Supplementary_tableS6.xlsx-Table_b-Unnamed_59
Caption: Supplemental Material
Genes (8): HCN2 LTBP2 CYP26B1 GATA3 TSC22D3 CXCL12 DUOXA1 PLPP3

Column: supp_gad.313007.118_Supplementary_tableS6.xlsx-Table_b-Unnamed_60
Caption: Supplemental Material
Genes (12): CYP26B1 EDNRA ID3 HMOX1 GATA3 CNP NR4A1 PAQR8 MAPKAPK2 PDGFB FOSB KLF4

Column: supp_gad.313007.118_Supplementary_tableS6.xlsx-Table_b-Unnamed_61
Caption: Supplemental Material
Genes (9): PDGFB GLI1 GATA3 CXCL12 PLPP3 SMAD3 EDNRA FGF7 CX3CL1

Column: supp_gad.313007.118_Supplementary_tableS6.xlsx-Table_b-Unnamed_62
Caption: Supplemental Material
Genes (9): FGF7 KLF4 MYL9 TSPAN3 CXCL12 ID3 INPP5A SPEF1 PLPP3

Column: supp_gad.313007.118_Supplementary_tableS6.xlsx-Table_b-Unnamed_63
Caption: Supplemental Material
Genes (11): SMAD7 NFATC4 KLF4 FOSB SMAD3 GATA3 CEBPA ID3 TSC22D3 ALX1 USP2

Column: supp_gad.313007.118_Supplementary_tableS6.xlsx-Table_b-Unnamed_64
Caption: Supplemental Material
Genes (8): TSC22D3 ARL4C SMAD3 ID3 SMAD7 PLPP3 ZMIZ1 CXCL12

Column: supp_gad.313007.118_Supplementary_tableS6.xlsx-Table_b-Unnamed_65
Caption: Supplemental Material
Genes (7): PLPP3 FGF7 CPT1B CROT IRS1 INPP5A PDGFB

Column: supp_gad.313007.118_Supplementary_tableS6.xlsx-Table_b-Unnamed_66
Caption: Supplemental Material
Genes (11): FAM131B GATA3 FGF7 MAPKAPK2 NLRX1 SMAD3 CX3CL1 DUOXA1 EDNRA MAP1A KLF4

Column: supp_gad.313007.118_Supplementary_tableS6.xlsx-Table_b-Unnamed_67
Caption: Supplemental Material
Genes (9): NFATC4 PLPP3 SMAD7 CX3CL1 PDGFB HMOX1 ZMIZ1 NR4A1 EDNRA

Column: supp_gad.313007.118_Supplementary_tableS6.xlsx-Table_b-Unnamed_68
Caption: Supplemental Material
Genes (15): LRRK1 CX3CL1 FGF7 PLPP3 MAPKAPK2 MDFIC CEBPA EDNRA IRS1 SMAD3 LEMD2 NUAK1 PDGFB SMAD7 KLF4

Column: supp_gad.313007.118_Supplementary_tableS6.xlsx-Table_b-Unnamed_69
Caption: Supplemental Material
Genes (9): MAPKAPK2 LTBP2 NR4A1 PDGFB GATA3 KLF4 FGF7 SMAD7 SMAD3

Column: supp_gad.313007.118_Supplementary_tableS6.xlsx-Table_b-Unnamed_70
Caption: Supplemental Material
Genes (9): SLC41A2 COL11A1 LRRK1 KLF4 TSC22D3 MYO1F MDFIC ID3 GRAMD2B

Column: supp_gad.313007.118_Supplementary_tableS6.xlsx-Table_b-Unnamed_71
Caption: Supplemental Material
Genes (13): GLI1 NFATC4 NR4A1 ALX1 ID3 TSC22D3 SMAD7 KLF4 FOSB SMAD3 POU6F1 GATA3 CEBPA

Column: supp_gad.313007.118_Supplementary_tableS6.xlsx-Table_b-Unnamed_72
Caption: Supplemental Material
Genes (8): NBL1 MYL9 HMOX1 EDNRA ARL4C NUAK1 SMAD7 COL11A1

Column: supp_gad.313007.118_Supplementary_tableS6.xlsx-Table_b-Unnamed_73
Caption: Supplemental Material
Genes (6): COL11A1 IRS1 SMAD3 PLPP3 SMAD7 ZMIZ1

Column: supp_gad.313007.118_Supplementary_tableS6.xlsx-Table_b-Unnamed_74
Caption: Supplemental Material
Genes (8): HMOX1 ARL4C RALA CDC42EP3 CDC42EP2 MAPKAPK2 LRRK1 EDNRA

Column: supp_gad.313007.118_Supplementary_tableS6.xlsx-Table_b-Unnamed_75
Caption: Supplemental Material
Genes (11): IRS1 CXCL12 CX3CL1 HMOX1 GLI1 EDNRA NR4A1 ZMIZ1 PDGFB TRPM4 FGF7

Column: supp_gad.313007.118_Supplementary_tableS6.xlsx-Table_b-Unnamed_77
Caption: Supplemental Material
Genes (7): GATA3 CDC42EP2 PHC1 MXD3 SMAD3 KIF5C IRS1

Column: supp_gad.313007.118_Supplementary_tableS6.xlsx-Table_b-Unnamed_78
Caption: Supplemental Material
Genes (11): GATA3 APBB1 NBL1 SMAD3 ALX1 CYP26B1 CX3CL1 CEBPA CXCL12 TRPM4 DUOXA1

Column: supp_gad.313007.118_Supplementary_tableS6.xlsx-Table_b-Unnamed_79
Caption: Supplemental Material
Genes (11): SMAD3 ALX1 APBB1 KLF4 NFATC4 SMAD7 CXCL12 GATA3 NBL1 CX3CL1 DUOXA1

Column: supp_gad.313007.118_Supplementary_tableS6.xlsx-Table_b-Unnamed_80
Caption: Supplemental Material
Genes (9): ID3 FAM131B ARL4C YPEL5 USP2 SMAD3 GRAMD2B TSC22D3 NUAK1

Column: supp_gad.313007.118_Supplementary_tableS6.xlsx-Table_b-Unnamed_81
Caption: Supplemental Material
Genes (12): HMOX1 CDC42EP3 ARL4C APOL3 HERPUD2 DNAJB9 FGF7 SLC9A9 TMEM127 KLF4 TSPAN3 NUAK1

Column: supp_gad.313007.118_Supplementary_tableS6.xlsx-Table_b-Unnamed_82
Caption: Supplemental Material
Genes (15): MAPKAPK2 PLPP3 GATA3 EDNRA CEBPA FGF7 CX3CL1 LRRK1 LEMD2 MDFIC KLF4 NUAK1 SMAD3 PDGFB SMAD7

Column: supp_gad.313007.118_Supplementary_tableS6.xlsx-Table_b-Unnamed_83
Caption: Supplemental Material
Genes (11): NUAK1 IRS1 PLPP3 MDFIC ZMIZ1 RALA SMAD7 SMAD3 KIF5C ID3 CXCL12

Column: supp_gad.313007.118_Supplementary_tableS6.xlsx-Table_b-Unnamed_84
Caption: Supplemental Material
Genes (16): KIF5C ID3 MYL9 SPEF1 NUAK1 NFATC4 GRAMD2B CNP CDC42EP3 MYO1F USP2 MAP1A POU6F1 CDC42EP2 MAPKAPK2 SMAD7

Column: supp_gad.313007.118_Supplementary_tableS6.xlsx-Table_b-Unnamed_85
Caption: Supplemental Material
Genes (6): CXCL12 LTBP2 CDC42EP3 DUOXA1 TSC22D3 KIF5C

Column: supp_gad.313007.118_Supplementary_tableS6.xlsx-Table_b-Unnamed_86
Caption: Supplemental Material
Genes (14): SMAD3 MAPKAPK2 CX3CL1 FGF7 PLPP3 PDGFB EDNRA HMOX1 SMAD7 LRRK1 MDFIC GATA3 CEBPA KLF4

Column: supp_gad.313007.118_Supplementary_tableS6.xlsx-Table_b-Unnamed_87
Caption: Supplemental Material
Genes (8): GLI1 INPP5A MYL9 KLF4 IRS1 SMAD3 PTMS CXCL12

Column: supp_gad.313007.118_Supplementary_tableS6.xlsx-Table_b-Unnamed_88
Caption: Supplemental Material
Genes (6): ZMIZ1 CX3CL1 YPEL5 MYL9 SMAD3 CDC42EP3

Column: supp_gad.313007.118_Supplementary_tableS6.xlsx-Table_b-Unnamed_89
Caption: Supplemental Material
Genes (6): SMAD3 HMOX1 NUAK1 LTBP2 ARL4C CDC42EP3

Column: supp_gad.313007.118_Supplementary_tableS6.xlsx-Table_b-Unnamed_90
Caption: Supplemental Material
Genes (13): CEBPA FGF7 HERPUD2 SLC2A8 GLI1 ZMIZ1 FOSB EDNRA CYP26B1 PLPP3 GATA3 PDGFB PAQR8

Column: supp_gad.313007.118_Supplementary_tableS6.xlsx-Table_b-Unnamed_91
Caption: Supplemental Material
Genes (9): GATA3 KLF4 CYP26B1 SMAD3 COL11A1 ALX1 RALA PLPP3 GLI1

Column: supp_gad.313007.118_Supplementary_tableS6.xlsx-Table_b-Unnamed_92
Caption: Supplemental Material
Genes (9): CEBPA EDNRA PDGFB KLF4 LRRK1 PLPP3 SMAD3 SMAD7 LEMD2

Column: supp_gad.313007.118_Supplementary_tableS6.xlsx-Table_b-Unnamed_93
Caption: Supplemental Material
Genes (14): GATA3 LRRK1 SMAD3 IRS1 TRPM4 PDGFB EDNRA GLI1 APOL3 NFATC4 MDFIC HMOX1 CX3CL1 MAPKAPK2

Column: supp_gad.313007.118_Supplementary_tableS6.xlsx-Table_b-Unnamed_94
Caption: Supplemental Material
Genes (8): KLF4 ALX1 EDNRA SMAD3 GATA3 FGF7 NFATC4 RALA

Column: supp_gad.313007.118_Supplementary_tableS6.xlsx-Table_b-Unnamed_95
Caption: Supplemental Material
Genes (15): FGF7 MAPKAPK2 CDC42EP2 PDGFB IRS1 PLEKHG2 EDNRA KLF4 GATA3 PLPP3 GRIN2D MDFIC SMAD3 CX3CL1 CDC42EP3

Column: supp_gad.313007.118_Supplementary_tableS6.xlsx-Table_b-Unnamed_96
Caption: Supplemental Material
Genes (9): SMAD3 COL11A1 RALA CEBPA ALX1 PDGFB GATA3 ZMIZ1 EDNRA

Column: supp_gad.313007.118_Supplementary_tableS6.xlsx-Table_b-Unnamed_97
Caption: Supplemental Material
Genes (8): COL11A1 ID3 ALX1 PDGFB GLI1 SMAD3 GATA3 CEBPA

Column: supp_gad.313007.118_Supplementary_tableS6.xlsx-Table_b-Unnamed_98
Caption: Supplemental Material
Genes (9): NLRX1 SMAD3 MAPKAPK2 TRPM4 GATA3 KLF4 CX3CL1 HMOX1 NFATC4

Column: supp_gad.313007.118_Supplementary_tableS6.xlsx-Table_b-Unnamed_99
Caption: Supplemental Material
Genes (9): PDGFB SMAD3 MYL9 ID3 CX3CL1 GATA3 HMOX1 FGF7 GLI1

Column: supp_gad.313007.118_Supplementary_tableS6.xlsx-Table_b-Unnamed_100
Caption: Supplemental Material
Genes (9): CXCL12 SMAD3 MYL9 CROT MAP1A CDC42EP3 HSPB6 LTBP2 ARL4C

Column: supp_gad.313007.118_Supplementary_tableS6.xlsx-Table_b-Unnamed_101
Caption: Supplemental Material
Genes (6): SMAD3 PDGFB CX3CL1 EDNRA CXCL12 NBL1

Column: supp_gad.313007.118_Supplementary_tableS6.xlsx-Table_b-Unnamed_102
Caption: Supplemental Material
Genes (10): GLI1 NBL1 DUOXA1 KLF4 CXCL12 NFATC4 NECTIN1 CX3CL1 GATA3 APBB1

Column: supp_gad.313007.118_Supplementary_tableS3.xlsx-Sheet1-Primer
Caption: Supplemental Material
Genes (9): CYP1A1 SRD5A1 ARNT NQO1 MAX AHR AHRR LDHA MYC
